Gene lists read by software from the paper's tables and supplementary files (Rummagene). Names were converted to human gene symbols, whatever the organism studied; row order is not kept.

Genes (16): ESR2, MAP2K1, BCL2, RAF1, MMP9, SRC, GRB2, EGFR, MAPK14, IGF1R, MDM2, RPS6KB1, MAPK8, JUN, PIK3CA, ESR1
Column: main.nxml-Table_1-Gene_name; main.nxml-Table_4-Targets

Genes (15): STAT3, BCL2, PTGS2, MDM2, EGFR, HSP90AA1, ESR1, CASP3, TNF, MMP9, SIRT1, SRC, JUN, PPARG, VEGFA
Column: main.nxml-Table_3-Symol

Genes (16): STAT1, IL2, MAPK8, GRB2, FGF3, AR, MAPK14, MAP2K1, FGF2, KDR, PTPRC, STAT2, PPARA, PIK3CA, CASP8, MAPK15
Column: main.nxml-Table_3-Symol_1

Genes (11): HSP90AB1, CDK1, MET, KIT, IGF1R, ESR2, PARP1, RAF1, RPS6KB1, TERT, PRKCA
Column: main.nxml-Table_3-Symol_2

Paper: PMC11015457
